Paper: PMC2859718
Gene lists read by software from the paper's tables and supplementary files (Rummagene). Names were converted to human gene symbols, whatever the organism studied; row order is not kept.

Column: v1.xml-Table_2-ID
Genes (7): CD1A, C5, C3, C4A, CD4, C2, SLC25A5
